Source: Rummagene, which extracts columns of genes from supplementary tables. Genes are given as human symbols even where the study used another organism, and not in the table's order.

Genes (349): CDON, TBX22, TMEM67, NSD2, FGF10, NIPBL, SCD5, TGFB3, WT1, TCOF1, KIFBP, EDN1, RPL11, JAG2, HPGD, GABRB3, TBX1, SHH, CD96, HDAC8, SPEG, NEK1, PTPN11, WNT7A, DYNC2I2, FOXF2, DYNC2H1, ARHGAP31, SLC16A1, ALG3, FTO, TMEM216, ZIC3, TCTN3, TNNI2, SUMO1, PSAT1, GRHL3, PTCH1, ALX1, RPS19, COL9A2, PROKR2, SNRPB, RARA, BMP2, DDX59, AMER1, LHX8, GNRHR, HYAL1, KISS1, CDH19, TXNL4A, KRAS, DHCR24, YWHAE, MSX2, IL17RD, NAT2, LOXL3, MTHFR, IFT172, ORC1, RPS26, CC2D2A, IFT80, ECEL1, MYH9, TGFB2, COL8A1, EIF4A3, FGD1, MEGF10, FREM2, FLNB, RPL26, MKS1, SEPTIN9, DISP1, PGAP3, WNT3, EYA1, FKRP, PTDSS1, MTR, CHRNG, PDGFRA, GJB2, COLEC11, DHCR7, IL1B, ESCO2, C2CD3, ALX3, MED12, PORCN, FEZF1, ASXL1, FGFR2, METTL23, SKIC3, NSD1, GLI3, G6PC3, PDGFC, SMAD3, SLC39A13, PGM1, TBC1D32, RPS7, TBX10, PHF8, DENND2B, SMOC1, PGAP2, SPRY4, ALPL, LRP4, RAD21, RPS17, CHN2, ABCB1, PIK3R2, RB1, ARX, FRAS1, HYLS1, GNRH1, WNT9B, PTCH2, SATB2, DYNC2I1, BRIP1, SOX9, POLR1C, FGF17, AUTS2, MID1, PAFAH1B1, IFT140, SPECC1L, MKX, ROR2, PIGV, NKX2-5, HOXA2, CILK1, GREM1, CTCF, TGFBR2, FZD4, GNAI3, EPG5, TWIST1, RECQL4, NOS3, RBM8A, MYH3, SLC35D1, L1CAM, POMT1, CDH1, IL1RN, ANK1, SEC23A, RUNX2, EFNB1, GRIP1, MSX1, CASK, SMAD4, OFD1, FAF1, YAP1, KCNJ2, NECTIN1, PQBP1, EARS2, PAX7, PRRX1, SCLT1, HRAS, TBX15, PEX7, GDF1, GDF6, COL11A2, KISS1R, B3GALT6, WNT5A, NOG, PHGDH, TAC3, DLX5, COL2A1, CHSY1, GLI2, SOX2, GATA6, HS6ST1, ANOS1, RARB, TGIF1, UFD1, ZSWIM6, WASHC5, ESR1, BMP4, SKI, TFAP2A, COL11A1, MTHFD1, ADAMTS20, SRY, WDR35, AXIN2, SPINT2, BCL3, SMC1A, ZEB2, ACTB, PITX1, KIF7, VAX1, TGFA, DUSP6, CHRNA1, ABCA4, SMS, NKX2-6, LMNA, TACR3, POMT2, ATRX, DHODH, FLRT3, LMX1B, BMPER, SPRY2, NBN, OTX2, RYK, STAC3, MMP9, MBTPS2, GMPPB, CKAP2L, FGF2, XYLT1, ZIC2, EFTUD2, EVC, GJA1, CDC6, FAM20C, NEB, KANSL1, RAI1, PLCB4, ZMPSTE24, WDR19, STRA6, TPM2, RPGRIP1L, CHST14, RAPSN, ARNT, MEOX1, BPNT2, TCN2, UBB, TMCO1, FGF1, NRAS, KLHL41, SCARF2, GATA3, FGF19, B3GAT3, BCOR, FKBP14, TTC21B, ERCC5, FLNA, FOXC2, LARGE1, TP63, BRAF, FOXE1, EVC2, MASP1, KMT2D, RBM10, SIX3, SNX3, SLC26A2, ARID1B, DOK7, PIGL, FKTN, NSMF, FGFR3, KAT6B, FGF8, IRF6, PIEZO2, PAX3, CHRND, CHD7, STAMBP, NAT1, TGFBR1, FGF18, MAFB, SUFU, CYP26C1, TBX4, BUB1B, STXBP1, GAS1, RPL5, PEX5, TNNT3, ATR, SEMA3E, TCTN2, WDR11, FGFR1, RIPK4, POLR1D, CDKN1C, GPC3, CRISPLD2, UQCC2, TBCE, GUSB, GSTT1, COMT, CRLF1, NSDHL, B3GLCT, PTEN, SF3B4, DIS3L2, TGDS, CLPTM1, FLVCR2, TNXB
Column: 12864_2018_4885_MOESM8_ESM.xls-OFC_category-PMID_28106045
Caption: genes that were Shh-regulated in vivo and in vitro (Fig. 6a and Additional file **8**)  Table of enriched biological categories for concordant genes. (XLS 80 kb)

Paper: PMC6020285
